Gene lists read by software from the paper's tables and supplementary files (Rummagene). Names were converted to human gene symbols, whatever the organism studied; row order is not kept.

Genes (9): ABCC6, ATP1A3, CACNA1A, CYP21A2, EHMT1, G6PD, MAPK8IP3, OCA2, UNC80
Column: v1.xml-Table_2-Gene

Genes (15): ARID1A, CHD3, FBN1, FLG, G6PD, HUWE1, PHIP, SPTBN1, TANC2, TET3, TNRC6B, TNXB, TRIO, TRRAP, VWF
Column: mmc1.docx-0-Supplementary_Table_1_Genes_Reported_Over_5_Times_in_the_Cohort

Paper: PMC13545448
